Paper: PMC10806268 (part 43 of 167)
Source: Rummagene, which extracts columns of genes from supplementary tables. Genes are given as human symbols even where the study used another organism, and not in the table's order.

Column: mmc5.xlsx-h_all_v2022_1_Hs_symbols-Unnamed_122
Genes (1560): A1CF, ABCA2, ABCA4, ABCC2, ABCD4, ABCG4, ABHD13, ABHD6, ABL2, ABLIM3, ABR, ACAP3, ACE2, ACP1, ACSF3, ACSL1, ACSM6, ACTG1, ACVR1, ADAMTS12, ADAMTS14, ADAMTS15, ADCY3, ADGRB2, ADGRF4, ADGRF5, ADGRG3, ADIPOR2, ADORA1, ADORA2A, ADORA3, ADPRH, ADRB3, ADRM1, AGAP1, AGFG1, AGR3, AGTPBP1, AHCYL1, AICDA, AK3, AKAP5, AKAP8L, AKIRIN1, AKT1, AKT2, AKT3, ALKAL2, ALKBH1, ALKBH3, ALOX15, ALOX15B, ALPK1, ALPL, ALS2, AMELX, AMHR2, AMIGO1, ANAPC2, ANGPT4, ANKIB1, ANKRD54, ANXA1, ANXA2, ANXA6, ANXA9, AP1AR, AP2A2, APBA1, APC2, APLNR, APOA2, APP, APPL1, APPL2, AQP1, ARAF, ARC, AREG, ARFGAP1, ARFIP2, ARG1, ARHGAP17, ARHGAP42, ARHGAP6, ARHGAP9, ARHGEF10L, ARHGEF15, ARHGEF2, ARHGEF25, ARID1A, ARID4B, ARID5A, ARL5A, ARL6IP1, ARV1, ASB14, ASIP, ATF2, ATF4, ATG5, ATG9A, ATOH1, ATP13A2, ATP2B2, ATP2B4, ATP5MG, ATP5PF, ATP6AP1, ATP6V0A1, ATP6V0C, ATP6V1C2, ATP6V1G3, ATP6V1H, ATP7A, ATP9B, ATR, ATXN7, AXIN1, AXL, AZGP1, AZIN2, B3GNT8, B4GALT4, BACC1, BACE2, BAIAP3, BAK1, BARD1, BARHL2, BBS12, BCAN, BCAR1, BCAS3, BCL6, BDKRB1, BDKRB2, BECN2, BID, BIN1, BLNK, BLOC1S1, BLOC1S5, BMP15, BMP4, BMP6, BMP7, BOP1, BPHL, BPNT2, BRAF, BRCA1, BRD4, BST2, BTC, BUD31, BZW2, C15orf62, C1QBP, C1QTNF3, C1QTNF4, C3, C3AR1, C9, CABS1, CACNA1C, CACNA1D, CACNA2D1, CACNB2, CACNG8, CALM2, CALML5, CAMK2D, CAND1, CAPN1, CARD14, CARM1, CASP2, CAT, CATSPER4, CAV1, CBFA2T3, CBL, CBLB, CCAR1, CCDC136, CCDC33, CCDC40, CCDC68, CCL15, CCL2, CCL25, CCN2, CCN3, CCNA2, CCNE1, CCNG2, CCNH, CCR1, CCR4, CCR7, CCSAP, CCT6A, CD200, CD24, CD247, CD2AP, CD33, CD36, CD38, CD3D, CD47, CD59, CD79A, CD9, CD99L2, CDC27, CDK1, CDK16, CDK5RAP2, CDKL5, CDKN1A, CDKN1B, CDKN2C, CDKN2D, CEBPB, CEBPZ, CELF5, CELSR2, CENPA, CENPH, CENPW, CEP290, CEP43, CEP76, CETN2, CFAP73, CFH, CFHR2, CGB7, CHAC1, CHD1L, CHD3, CHD4, CHI3L1, CHMP2B, CHMP3, CHMP4C, CHMP6, CHODL, CHP1, CHP2, CHRM2, CHRNA4, CHRNA9, CHRND, CHRNE, CHTOP, CKS1B, CKS2, CLASP2, CLCA1, CLCF1, CLDN15, CLDN4, CLDN5, CLEC4E, CLIC2, CLN8, CLOCK, CLSTN2, CLTA, CNGA3, CNIH2, CNNM4, CNOT1, CNPPD1, CNTN2, COBL, COL12A1, COL1A2, COL22A1, COL2A1, COL4A5, COLGALT1, COPS4, COPS5, COPS6, COQ5, COX11, COX18, CPEB2, CPEB3, CPLX3, CPOX, CPS1, CPSF7, CPTP, CREB1, CREB3L2, CRY1, CRY2, CRYBA1, CRYGB, CRYM, CRYZL2P-SEC16B, CSF1R, CSNK1G3, CSNK2A1, CSNK2A2, CSPG4, CST3, CSTF1, CTH, CTNNA1, CTNNA2, CTNNB1, CTNNBIP1, CTNS, CTSG, CTSK, CTSV, CTTNBP2NL, CUX1, CX3CR1, CXCL1, CXCL10, CXCR4, CXCR5, CYB5B, CYBB, CYFIP1, CYLC2, CYLD, CYP11B2, CYP19A1, CYP1B1, CYP26A1, CYP26B1, CYP4F11, CYP4F2, CYREN, DAB2, DAB2IP, DAD1, DALRD3, DAPK1, DAPK3, DAZAP2, DCDC2, DCP1B, DCP2, DDIT3, DDN, DDX19A, DDX3X, DECR1, DEFB127, DENND1C, DENND5B, DERL3, DGKZ, DHCR24, DHPS, DHRS3, DHX34, DHX36, DHX58, DHX9, DIO2, DISP3, DKK1, DLG1, DMPK, DMRT3, DMXL2, DNAI2, DNAI3, DNAJA1, DNMT3L, DOCK1, DOCK11, DOCK3, DOCK9, DONSON, DPCD, DPYSL5, DR1, DRC4, DRD3, DRD4, DSCAM, DSP, DSTYK, DTNBP1, DTX3L, DUSP1, DUSP10, DUSP22, DVL1, DYNC1H1, DYNC1LI1, E2F6, EDNRA, EEF1AKMT4-ECE2, EEPD1, EFEMP2, EFNA3, EFNA5, EGF, EGFR, EGR1, EGR2, EGR3, EHMT1, EID3, EIF2AK3, EIF3H, EIF5B, ELAVL4, ELOVL7, ELP4, EMD, EMILIN2, EMP1, EMX1, ENDOG, ENO1, ENPP1, EOMES, EP300, EPB41L5, EPC2, EPHA3, EPHB1, EPHB2, EPHB3, EPHB4, EPO, EPS15, EPS8, ERAL1, ERBB2, ERBB3, ERBB4, ERCC6, EREG, ERO1A, ERRFI1, ESR1, ESR2, ESRRA, ESRRB, ESRRG, ETS1, EXO1, EXOC8, EXOSC10, EXOSC7, EXOSC8, EXT1, EXT2, F10, F2RL1, F3, FABP7, FAHD2A, FASLG, FAT1, FBH1, FBP1, FBXL12, FBXL19, FBXO2, FBXO5, FBXW4, FBXW7, FCER1G, FERMT2, FETUB, FFAR3, FGD5, FGF10, FGF12, FGF13, FGF18, FGF2, FGF21, FGF23, FGF7, FGF8, FGFR1, FGFR2, FGFR4, FICD, FKBP1B, FLAD1, FLCN, FLRT2, FLT3, FMN1, FMR1, FOS, FOXG1, FOXL1, FPR2, FSCN1, FUT1, FZD4, FZD5, GABARAPL1, GABRA2, GABRA4, GABRA5, GAS2, GAS2L2, GATA3, GATA4, GBA1, GBF1, GBP6, GBX1, GCKR, GCN1, GDPD1, GEN1, GFI1, GFM2, GFRA2, GGPS1, GGTLC2, GH2, GHRL, GIT1, GJB2, GLI1, GLI3, GLMN, GLRX2, GLUD1, GLYR1, GMFG, GNAI2, GNAQ, GNB3, GNG13, GNG3, GNL1, GNMT, GNPDA2, GNRHR, GOLGA2, GOLGA4, GOLGA6D, GOT2, GP5, GPC3, GPR18, GPR22, GPS2, GPX1, GPX4, GRB14, GRHL2, GRIA1, GRID2, GRIN1, GRIN2C, GRIP1, GRM8, GRP, GSC, GSKIP, GSN, GSTM2, GSTO1, GSTP1, GTF2B, GTF2F1, GTF2H1, GUCA1B, GXYLT1, H1-1, H2AC14, H2AC16, H2AC18, H2BC1, H2BC15, H2BC17, H2BC4, H2BC6, H2BC8, H2BC9, H3-3B, H3C1, H3C11, H3C7, H3C8, H4C12, H4C15, H4C8, HAO2, HAUS4, HCK, HCN2, HCRTR2, HDAC3, HDAC4, HDAC8, HDC, HECA, HELLS, HEXIM2, HHLA2, HIF1AN, HINFP, HJURP, HK2, HLA-A, HLA-B, HLA-DOB, HLA-DPA1, HLA-DQB2, HLA-DRA, HLA-DRB1, HLA-G, HLF, HMGCR, HNF1B, HNRNPH2, HOMER1, HORMAD1, HOXB2, HOXD10, HOXD4, HPCA, HPRT1, HS6ST1, HSD17B4, HSF1, HSPA1B, HSPA2, HSPA5, HSPB8, HTR1D, HTR3C, HTRA2, HVCN1, HYCC1, HYDIN, IBTK, ID2, IFNA17, IFNA5, IFNA8, IFNAR2, IFNG, IFNGR2, IFT56, IFT74, IGF1, IGF2, IGFBP4, IGLL1, IKBKG, IL10, IL10RB, IL15RA, IL2, IL20, IL20RB, IL21, IL23A, IL23R, IL24, IL26, IL27RA, IL4, IL6, IL6R, ILDR2, ILK, IMMP1L, ING1, ING4, INHBA, INO80, INPP4A, INPP5E, INPP5K, INS, INSR, IQCF1, IRAK1, IRAK2, IRF1, IRF2, IRF8, IRGM, IRS1, IRS4, ISG15, ISL1, ITGA2, ITGA8, ITGB1, ITGB2, ITGB3, ITGB5, ITIH6, ITM2C, ITPK1, ITPKA, IYD, JADE2, JAK2, JAK3, JAM3, JMJD1C, JPH3, JPH4, JUN, JUP, KCNB2, KCNE1, KCNIP2, KCNK5, KCNMB3, KCNN4, KCNQ1, KCNS2, KCNS3, KCNU1, KCTD10, KDM2A, KDM3A, KDM4B, KDR, KIAA0319, KIF13A, KIF19, KIF4A, KIRREL1, KLC2, KLF13, KLF4, KLHL10, KLHL25, KLRC2, KNCN, KPNA6, KRAS, KRT83, KRTAP10-6, KRTAP5-1, KRTAP6-2, L2HGDH, LAG3, LAMA5, LAMP1, LAMP3, LAMTOR2, LAMTOR3, LAT2, LCAT, LCE2C, LCE4A, LCOR, LEMD2, LEO1, LEP, LGALS9, LHCGR, LIF, LILRB4, LIMCH1, LIMS2, LIPI, LLGL2, LMCD1, LMNA, LPAR1, LPL, LRFN1, LRG1, LRIT3, LRP1, LRP2, LRRC32, LRRC46, LRRC4B, LTBP3, LUC7L2, LYN, LYPD1, LZTFL1, MAD2L1BP, MAF1, MAFF, MAGEF1, MAGEL2, MAJIN, MAP1B, MAP2K2, MAP2K4, MAP2K5, MAP2K7, MAP3K4, MAP4K4, MAPK12, MAPK13, MAPK15, MAPK8, MAPK8IP1, MATN1, MATN3, MAVS, MBD4, MBOAT4, MBTPS2, MC2R, MCAT, MCF2, MCF2L2, MCL1, MDGA2, MDM2, MED20, MED29, MEF2A, MEF2C, MEIG1, MESP2, METTL15, METTL23, MID1IP1, MIF, MIF4GD, MILR1, MIOS, MITD1, MKNK2, MMP1, MMP14, MOGAT1, MORC2, MOV10L1, MOXD1, MPHOSPH8, MRPL36, MRPL52, MRPS27, MS4A2, MSH2, MSH6, MSMO1, MSX1, MSX2, MT-ND2, MT1M, MT3, MTA2, MTCL1, MTDH, MTHFD1L, MTMR6, MTOR, MUC6, MYC, MYD88, MYF5, MYH6, MYH7B, MYL12A, MYLK, MYOF, MYOM3, MYRF, MYSM1, NAGK, NAGLU, NASP, NAV3, NCAN, NCF1, NCKAP1, NCKAP1L, NCOR2, NCR1, NCR3, NCSTN, NDE1, NDEL1, NDUFA2, NDUFA7, NDUFA8, NDUFAF4, NDUFB1, NDUFB3, NDUFC1, NDUFS3, NDUFS5, NDUFV1, NDUFV2, NDUFV3, NEB, NEDD4, NEK6, NET1, NEU1, NFAM1, NFATC3, NFKB1, NFS1, NFXL1, NFYA, NGFR, NIBAN2, NIPA1, NKG7, NKX2-6, NKX3-1, NKX6-1, NLGN1, NME2, NMT1, NOCT, NOD2, NODAL, NOG, NOP53, NOS1, NOS2, NOX1, NPEPPS, NPPA, NPPC, NPRL3, NPTX1, NR1D1, NR3C1, NR4A1, NR4A2, NR5A2, NRBP1, NRCAM, NRG1, NT5C3A, NTN3, NTRK1, NTRK2, NUDT19, NUP205, NUP35, NUP43, NUP58, OAS3, OBSL1, ODAD3, OGDHL, OGT, OPA1, OPN1LW, OPN3, OPRD1, OR10P1, OR1S1, OR2A14, OR4B1, OR4C16, OR4K5, OR52B2, OR5A2, OR5D14, OR6Q1, OR9Q2, ORC5, OSBPL10, OSM, OVGP1, P2RX4, P2RX5, P2RX7, P2RY1, P2RY2, P2RY4, PAK3, PANX1, PAPSS2, PARD6G, PARK7, PARP1, PARVB, PASK, PATL1, PAX2, PAXIP1, PBX1, PCDHA4, PCDHB4, PCDHGC3, PCIF1, PCK2, PCSK6, PDCD10, PDCD11, PDE3A, PDE4D, PDE7B, PDE8A, PDGFA, PDGFB, PDGFRB, PDHA1, PDPK1, PELI1, PF4V1, PGAP2, PGF, PGLYRP2, PHB1, PHB2, PHC3, PHF13, PHF8, PIGS, PIK3C2G, PIK3CA, PIK3IP1, PIK3R2, PIK3R3, PIK3R6, PIM3, PINK1, PIP4K2A, PIP4K2B, PIP5K1B, PKD1L2, PKDCC, PKN3, PKP3, PLA2G12A, PLA2G2A, PLA2G2F, PLA2G4E, PLA2R1, PLAAT4, PLCB2, PLCG2, PLCL2, PLEK, PLEK2, PLEKHJ1, PLGLB2, PLIN5, PLK1, PLK3, PLN, PLSCR1, PLXNA1, PMAIP1, PMEPA1, PML, PMPCA, PNLDC1, PNPLA3, POLA1, POLD4, POLE2, POLR2D, POLR3B, POMC, POR, POU4F2, PPARA, PPM1G, PPM1J, PPP1CA, PPP1CC, PPP1R13B, PPP2CA, PPP2R1A, PPP3CB, PPP3CC, PPP4R3B, PRDX4, PRKACA, PRKAG1, PRKCB, PRKCE, PRKCG, PRKCZ, PRKDC, PRKG1, PRKN, PRM2, PRMT6, PRMT8, PRNP, PROM2, PRRC1, PRSS12, PSAP, PSENEN, PSMB3, PSMB4, PSMB8, PSMC2, PSMC3, PSMC6, PSMD10, PSMD4, PSMD6, PSMD7, PSME1, PTEN, PTF1A, PTGDR2, PTGES, PTGFRN, PTGIR, PTGS2, PTH1R, PTHLH, PTPN11, PTPN22, PTPN6, PTPN9, PTPRB, PTPRK, PTPRN2, PTPRO, PTPRS, PTTG1, PUS3, PXYLP1, RAB11A, RAB11FIP5, RAB1B, RAB21, RAB3A, RAB3IP, RAB40AL, RAB5B, RABGAP1L, RABGEF1, RABL3, RAC1, RAC3, RACGAP1, RALB, RALY, RANBP3L, RANGAP1, RAP1A, RAP1B, RAP1GAP, RAPGEF1, RARG, RASAL3, RASSF1, RASSF2, RB1, RBBP5, RBM38, RBMX, RBP4, RBPJL, RBSN, RC3H2, RCC2, RCE1, RDH10, RELA, RER1, REST, RFX3, RGN, RGR, RGS1, RGS2, RGS4, RHBDD3, RHOB, RHOC, RIC8B, RILPL1, RIMKLB, RNASE12, RNASE7, RND1, RNF144B, RNF149, RNF151, RNF152, RNF17, RNF207, RNF217, RNPC3, ROCK1, ROR2, RORA, RP1, RPE, RPGR, RPGRIP1L, RPH3A, RPL26, RPL3, RPL30, RPL32, RPL38, RPN1, RPN2, RPS15, RPS18, RPS20, RPS27L, RPS5, RRAS2, RSAD2, RTN4, RTN4RL2, RTP1, RUNX1, RUVBL1, RYR2, S100A12, S100A13, S100A6, S1PR3, SAMD14, SAMM50, SAR1B, SART1, SART3, SAT2, SCAI, SCAP, SCAPER, SCG3, SCN1B, SCN8A, SCNN1A, SCNN1B, SCNN1G, SDC1, SDCBP, SDHD, SELENOK, SERPINA5, SERPINB13, SERPINE1, SERPINE2, SERPINF2, SERPINI2, SESN2, SESN3, SETD2, SETD4, SETMAR, SETX, SEZ6, SFRP1, SFRP2, SGCZ, SGO1, SGTA, SH2D1A, SH2D1B, SH3BP1, SHANK2, SHC1, SHISA6, SHKBP1, SHROOM1, SHROOM2, SIRPA, SIRT2, SKA1, SKI, SLC10A2, SLC11A2, SLC12A1, SLC12A5, SLC13A4, SLC16A1, SLC19A1, SLC1A3, SLC1A6, SLC22A11, SLC22A16, SLC22A24, SLC22A5, SLC22A6, SLC24A2, SLC24A3, SLC24A4, SLC25A1, SLC25A10, SLC25A12, SLC25A14, SLC25A18, SLC25A22, SLC25A23, SLC25A25, SLC25A5, SLC26A3, SLC26A7, SLC26A8, SLC26A9, SLC27A1, SLC27A2, SLC2A1, SLC2A10, SLC2A13, SLC2A5, SLC30A1, SLC30A3, SLC31A1, SLC35B2, SLC4A10, SLC5A1, SLC5A7, SLC6A3, SLC6A4, SLC7A11, SLC8A3, SLC9A1, SLC9A4, SLC9B1, SLCO1B3, SLF1, SLIT2, SLU7, SMAD4, SMARCA5, SMARCB1, SMARCC1, SMCR8, SMO, SMPD2, SMPD3, SMPD4, SNAP47, SNX13, SNX3, SNX7, SOD1, SORL1, SOX21, SOX8, SP100, SPACA6, SPHK1, SPHK2, SPI1, SPINK6, SPINK9, SPN, SPOPL, SPTAN1, SPTBN4, SPTBN5, SPTSSA, SRC, SRCIN1, SREBF1, SRPK3, SRRM1, SRSF3, SSH1, SSH2, SSTR3, STAP1, STAR, STARD5, STAT1, STAT6, STAU2, STC1, STK39, STK4, STX10, STX12, STX17, STX4, STYX, SUCLA2, SUMO1, SUN2, SUPT5H, SURF4, SVIP, TACC1, TACR2, TAF10, TAF9, TAGAP, TAPBP, TAX1BP3, TBC1D3, TBC1D32, TBC1D4, TBC1D5, TBX2, TBX20, TBX5, TBXA2R, TEK, TEKT4, TENT5B, TEP1, TEPSIN, TERF2, TFAP2A, TFAP2B, TFAP2C, TFRC, TGFA, TGFB1, TGFB1I1, TGFBR1, TGFBR2, TGFBR3, THBS1, THEM4, TICAM1, TIMM22, TIRAP, TLR10, TMED1, TMED2, TMEM108, TMEM70, TMEM95, TMIE, TMPRSS2, TMSB4X, TNF, TNFAIP3, TNFRSF11B, TNFRSF14, TNFSF14, TNIP2, TNKS2, TNN, TNXB, TONSL, TOR1AIP1, TP53, TP53BP1, TP53INP1, TP63, TPGS1, TPR, TRA2A, TRABD2A, TRAPPC5, TRAPPC9, TREM2, TREX1, TRH, TRIB2, TRIL, TRIM25, TRIM27, TRIM31, TRIM63, TRIM71, TRIP11, TRIR, TRPC5, TRPM3, TRPV2, TSLIG3A, TTC9, TTLL11, TTN, TTPA, TTYH1, TUBB2B, TUBGCP2, TWF2, TWIST1, TXN, TYMP, TYMS, UBA5, UBB, UBE2N, UBR2, UGCG, UGT1A6, UGT1A8, UGT2B4, ULBP1, UPB1, USF1, USP13, USP15, USP17L5, USP24, USP43, USP9X, UTP11, VAMP1, VASP, VEGFA, VEGFC, VIL1, VIM, VPS33A, VPS33B, VSTM5, VTA1, VTCN1, VTI1A, VWC2, WASHC2A, WASHC2C, WDFY3, WDPCP, WDR12, WDR35, WDR5, WFDC9, WFIKKN2, WHRN, WIPF2, WNT1, WNT10A, WNT10B, WNT11, WNT3A, WNT4, WNT5A, WNT7A, WNT8B, WT1, WWP1, WWP2, XKR6, XRCC3, YWHAE, YWHAQ, ZBTB20, ZBTB46, ZBTB7B, ZDHHC18, ZFP36, ZFYVE19, ZNF335, ZNF543, ZNF554, ZNF671, ZNF784, ZPR1, ZW10, ZWINT

Column: mmc5.xlsx-h_all_v2022_1_Hs_symbols-Unnamed_123
Genes (1529): A1CF, AARS1, AARS2, ABCA2, ABCB11, ABHD12, ABHD17C, ABHD3, ABL1, ACADL, ACE, ACHE, ACKR5, ACLY, ACO1, ACOT7, ACOX2, ACP2, ACSL1, ACSL3, ACSL4, ACSL6, ACSM2A, ACSM6, ACTL6A, ACTR2, ACVR1C, ADA2, ADAM17, ADAM2, ADAMTS13, ADAMTS16, ADCY3, ADCY7, ADCY8, ADCYAP1, ADGRB3, ADIPOQ, ADIPOR1, ADORA1, ADORA2A, ADORA2B, ADPRH, ADRA2A, ADRA2B, ADRB2, AFP, AFTPH, AGAP3, AGBL5, AGER, AGPAT1, AGT, AHCY, AIF1, AKAP14, AKAP6, AKAP8, AKR1C3, AKT1, AKT2, AKTIP, ALB, ALDH1A1, ALDH1A3, ALDH3A1, ALG14, ALKBH8, ALPL, ALS2, ALX4, ANAPC1, ANAPC2, ANAPC4, ANGPTL3, ANK1, ANKH, ANKIB1, ANKRD17, ANKRD2, ANKRD27, ANO4, ANO6, ANXA13, ANXA2, AP1S3, AP2M1, AP3M1, APBA2, APBB1, APBB1IP, APOA1, APOA4, APOD, APOE, APP, AQP1, AR, ARAP3, ARC, ARHGAP25, ARHGAP33, ARHGAP35, ARHGAP42, ARHGDIA, ARID1B, ARID2, ARID4A, ARL5C, ARNT, ARRB1, ARSA, ARV1, ARX, ASB12, ASPH, ASPRV1, ATAD5, ATF2, ATF4, ATF6, ATF7IP2, ATG14, ATG16L1, ATIC, ATN1, ATP13A2, ATP2A2, ATP2A3, ATP2B1, ATP2B4, ATP6AP1, ATP6V1A, ATP6V1C1, ATRX, AUNIP, AWAT1, AXIN1, AXIN2, B2M, B3GAT3, B3GNT4, B3GNT7, B4GALNT1, B4GALNT2, B4GALT3, BABAM2, BAG2, BAG4, BAK1, BAX, BBS9, BCAM, BCAR1, BCL2, BCL2L1, BCL6, BCL7C, BDKRB2, BECN1, BICD1, BIN1, BIRC5, BLK, BLOC1S6, BLVRB, BMERB1, BMI1, BMP2, BMP6, BMP7, BMPR1A, BNIP3, BPI, BPIFA1, BRCA2, BRK1, BRSK1, BSG, BTG1, BUB3, BZW1, C11orf97, C14orf39, C1QTNF12, C2CD2L, C3, C5AR1, C6orf89, CAB39, CABS1, CACFD1, CACNA1D, CACNA2D1, CACNB2, CACNG8, CALB1, CALHM1, CALM3, CAMKMT, CAMP, CAPN3, CAPZA3, CARD14, CARF, CARTPT, CASP1, CAT, CATSPER1, CATSPER4, CAV1, CBFA2T3, CBL, CBLB, CBR3, CBX2, CCDC22, CCDC40, CCDC42, CCDC88C, CCL23, CCL27, CCNB1, CCNH, CCR5, CCT5, CCT6A, CCT8L2, CD19, CD244, CD300A, CD36, CD3G, CD40, CD55, CD79B, CD83, CDA, CDC14B, CDC16, CDC25A, CDC34, CDC37L1, CDC42BPG, CDC50B, CDCA8, CDH1, CDH26, CDK1, CDK5RAP3, CDKN1B, CDKN2C, CELA2B, CENPC, CEP112, CEP192, CEP290, CEP63, CETN2, CETN3, CFAP46, CFAP53, CFAP58, CFD, CGAS, CHAMP1, CHMP3, CHN1, CHP2, CHRNA5, CHRNE, CHRNG, CHST13, CHST15, CIDEA, CIRBP, CKS2, CLCN3, CLDN20, CLEC4C, CLIC3, CLSPN, CLSTN3, CLTB, CLUH, CNBP, CNGA4, CNIH3, CNNM3, CNOT1, CNOT11, CNTN4, CNTNAP1, COL25A1, COL3A1, COLEC11, COLGALT1, COPS5, COX5A, COX7B2, CP, CPAMD8, CPT1A, CRADD, CREB1, CRK, CRTAM, CRY2, CRYGD, CSDE1, CSF1R, CSF2, CSF2RA, CSNK2A1, CSNK2A2, CSNK2B, CSRP3, CST4, CSTF2, CTBP1, CTBS, CTDSP1, CTNNA2, CTNNB1, CTSB, CTSH, CTTN, CUL3, CUL4A, CX3CL1, CXADR, CXCL2, CXCL6, CXCL9, CXCR4, CYB5D2, CYC1, CYLD, CYP1B1, CYP2U1, CYP3A4, CYP4F11, CYP7A1, CYP7B1, DAAM1, DAB2IP, DACH1, DAP3, DAPK3, DARS2, DBNL, DCAF12L2, DCANP1, DCC, DCD, DCDC2, DCDC2B, DCK, DCTN2, DDIT4, DDR2, DDRGK1, DDX10, DDX20, DDX39B, DEFB106B, DET1, DFFA, DFFB, DGKB, DGKE, DHFR, DHH, DHRS13, DHRS3, DIABLO, DIAPH3, DIMT1, DIO3, DIRAS1, DISC1, DIXDC1, DKK1, DKK3, DLC1, DLG1, DLG4, DLST, DMC1, DMRTA2, DMRTC2, DNAAF19, DNAH14, DNAJA1, DNAJA3, DNAJC3, DNMBP, DPF2, DRC1, DRD2, DRD4, DRGX, DRP2, DUSP1, DUSP29, DUSP3, DVL1, DYNC1H1, DYNC1LI1, DYNC2LI1, DYNLL1, DYRK1A, ECM1, ECT2, EDNRB, EFNA1, EFNA4, EFNB1, EFR3B, EGFLAM, EGFR, EGLN3, EGR3, EIF2B1, EIF4A1, EIF4A3, EIF4E, ELN, ELOVL4, EMP2, EMX2, ENG, ENKD1, ENO1, ENY2, EOGT, EPHA2, EPHA6, EPHB2, EPHB4, EPHB6, EPS15, ERAL1, ERAP1, ERBB2, ERBB3, ERBB4, ERBIN, EREG, ERI3, ERO1A, ESPL1, ESR1, ESRRA, ESRRB, ESRRG, ETS2, ETV2, EXO1, EXOC8, EXT2, EYA1, EYS, EZH2, F11R, F2, F2R, F2RL1, F7, FAM107A, FANCA, FAT2, FBH1, FBXO27, FBXO6, FBXO7, FCER1G, FCER2, FCRL2, FEN1, FERD3L, FES, FGF10, FGF13, FGF16, FGF18, FGF7, FGF8, FGFR1, FGFR2, FGG, FHL2, FIP1L1, FMR1, FNBP1L, FOXH1, FOXJ3, FOXO1, FPR3, FRG1, FRZB, FSCN2, FSTL1, FUBP1, FURIN, FUT2, FYN, FZD10, FZD5, FZD7, GABARAPL1, GABRA3, GABRA5, GABRA6, GAD2, GADD45A, GADD45B, GAK, GAPDH, GAPVD1, GART, GAS2L2, GAS6, GAST, GATA2, GATA3, GBA1, GBA2, GBP1, GBP6, GBX2, GCNT1, GCNT4, GCSAML, GDF2, GDF5, GEN1, GFRA3, GGA3, GGTLC1, GHR, GLUD2, GLUL, GNA12, GNA13, GNAQ, GNAT1, GNB3, GNG2, GNG4, GOLGA8M, GOLGA8Q, GP1BA, GP1BB, GP9, GPAM, GPC2, GPI, GPLD1, GPRASP3, GPS2, GPSM1, GPX1, GPX4, GREM1, GRIA2, GRIK1, GRIK5, GRIN2A, GRIN2D, GRIN3A, GRIN3B, GRK2, GRK5, GRP, GSTM1, GSTM2, GSTM3, GSX2, GTF2B, GTF2I, GUCA2A, GUCY1B1, GUCY2D, GYS2, GZMA, H2AB1, H2AC12, H2AC19, H2AC4, H2AC6, H2BC12, H2BC14, H2BC26, H2BC3, H2BC9, H3-3A, H3-3B, H3C1, H3C4, H3C6, H4C14, H4C15, H4C6, HACD2, HADHB, HAP1, HBEGF, HCFC1, HCLS1, HDAC1, HDAC10, HDAC3, HECW2, HEXIM2, HFE, HGD, HHEX, HHLA2, HIF1A, HLA-A, HLA-DPB1, HLA-DRA, HLA-DRB1, HLA-DRB3, HLA-G, HLX, HMCES, HMOX1, HNF1B, HNRNPAB, HNRNPU, HOXA1, HOXB3, HOXD9, HRC, HSD3B7, HSF1, HSPA1A, HSPA6, HSPA8, HTR1B, HTT, HUNK, HYAL1, HYAL3, IAH1, ID3, IFIT5, IFNA10, IFNA4, IFNA6, IFNGR2, IFNW1, IFT20, IFT80, IGF1, IGFBP2, IGFBP6, IGSF1, IKBKB, IL10, IL12A, IL13, IL17A, IL17RD, IL2, IL20, IL23R, IL24, IL34, IL36B, IL4, IL4I1, IL6, IL6R, INAVA, INCENP, ING3, INO80C, INPP5A, INPP5D, INS, INSIG1, INSIG2, INSYN2A, INTS1, INTS8, IRS4, ITCH, ITGA2, ITGA4, ITGAV, ITGB3, ITGB6, ITGB7, ITPKA, ITPKB, JAK2, JAM3, JUN, JUP, KANK3, KAZALD1, KCNE4, KCNJ10, KCNJ11, KCNK6, KCNMB4, KCNQ1, KCP, KCTD12, KDM1B, KDM4B, KDM4D, KDM6B, KDR, KIF13A, KIF17, KIF18B, KIF24, KIF2C, KIF3A, KIT, KLC2, KLC3, KLF15, KLHDC10, KLRC3, KLRC4, KPNA1, KREMEN1, KRT20, KRT25, KRT31, KRT6A, KRT72, KRT74, KRT84, KRTAP10-7, KRTAP5-3, KRTAP6-3, LAG3, LAMA1, LAMA4, LAMB1, LAMP1, LCE2A, LCE2D, LCT, LDHD, LDLR, LEO1, LEP, LEPR, LETM1, LGMN, LHCGR, LHX1, LIFR, LILRA1, LILRB4, LIMA1, LIMS1, LIPE, LLGL1, LMAN2, LMO1, LMOD1, LOC102724971, LPAR3, LPCAT2, LRP1, LRP2, LRRC26, LRRC4C, LRRC7, LSM8, LTA, LTF, LY96, MACROH2A1, MAD2L1, MAFB, MAGEL2, MAGI2, MAGOH, MAML1, MAN1B1, MAP10, MAP2, MAP2K1, MAP2K4, MAP3K3, MAP3K7, MAP4K1, MAP4K5, MAP9, MAPK1, MAPK11, MAPK14, MAPK15, MAPK3, MAPK7, MARCHF5, MATN3, MAZ, MBD2, MCHR1, MCHR2, MCRIP1, MCU, MDK, MDM2, MECOM, MECP2, MED30, MEF2C, MEGF8, MEN1, METTL15, MFSD12, MGAT4B, MGAT4C, MGLL, MGMT, MID1, MINAR1, MKKS, MLH3, MLST8, MMAA, MMP1, MMP12, MMP16, MNDA, MRNIP, MRPL28, MRPL34, MRPL43, MSTN, MSX1, MSX2, MT-ATP8, MT1X, MT3, MTA1, MTHFD2L, MTM1, MTMR7, MTOR, MUC4, MUC6, MVB12A, MYBPC3, MYC, MYH11, MYH7, MYL9, MYO3B, MYOCD, MYOM3, N4BP1, NAB1, NACC2, NAIP, NAP1L2, NBL1, NBR1, NCAPH2, NCBP2, NCF1, NCF2, NCK1, NCSTN, NDFIP2, NDUFA3, NDUFA8, NDUFA9, NDUFB2, NDUFB8, NDUFC2, NDUFS2, NDUFV1, NDUFV3, NEFL, NEO1, NFRKB, NFYB, NGDN, NHERF1, NHP2, NID1, NINJ1, NLGN1, NLGN3, NLRC4, NLRP11, NLRP3, NMD3, NMU, NNAT, NOC3L, NOP53, NOS2, NOS3, NOTCH1, NOX4, NPC1L1, NPM1, NPR2, NR1H2, NR2F2, NR5A1, NR5A2, NRAP, NRARP, NSDHL, NSMCE3, NSMCE4A, NT5C, NTN4, NTRK1, NTRK2, NTRK3, NUCLEOLIN, NUDT1, NUDT13, NUDT16L1, NUDT17, NUP54, NUPR1, NXF3, OAS3, ODAD2, OGDH, OGG1, ONECUT2, OPRK1, OR10AD1, OR10H4, OR10Q1, OR1S2, OR4C11, OR4C3, OR4K3, OR52M1, OR5A1, OR5L1, OR6B1, OR9I1, ORAI1, ORMDL1, OSBPL8, OSER1, OSR1, OSTF1, OSTN, OXCT1, P2RX5, P2RX7, P2RY1, P2RY12, P2RY4, P4HB, PABPC1, PAFAH1B1, PALS1, PAPSS2, PAQR8, PARD6B, PARM1, PARP1, PARP14, PARP4, PAX6, PAX8, PBK, PBX3, PCBP2, PCDH7, PCDH8, PCDHA3, PCDHB3, PCK1, PCTP, PDCD4, PDCL3, PDE2A, PDGFB, PDGFRA, PDHX, PDIA3, PDK3, PDPK1, PECAM1, PF4, PFKFB1, PFKL, PGF, PGLS, PGLYRP2, PGLYRP3, PHAF1, PHB1, PHF19, PHF2, PI16, PIDD1, PIGA, PIGQ, PIGV, PIGY, PIK3C3, PIK3CA, PIK3CB, PIK3R1, PIK3R2, PIK3R3, PIK3R4, PIKFYVE, PIN1, PINK1, PIP4K2B, PIWIL1, PIWIL2, PIWIL4, PKD2, PKDCC, PKLR, PLA1A, PLA2G3, PLA2G4A, PLAAT3, PLAAT5, PLAT, PLCB1, PLCL2, PLEC, PLEKHG2, PLEKHG6, PLGLB1, PLK1, PLN, PLPP4, PLXNA3, PLXNB2, PLXND1, PMAIP1, PML, PMS2, PNPLA4, POGLUT1, POLN, POLR1A, POLR1C, POMC, POPDC1, PPARA, PPARD, PPARG, PPARGC1A, PPARGC1B, PPM1A, PPP1CA, PPP1R15B, PPP2CB, PPP2R1B, PPP3CA, PPP3R1, PPP4R2, PRAM1, PRAME, PRDM15, PRDM16, PRDX6, PRKAA1, PRKACA, PRKAG2, PRKCG, PRKCI, PRKCSH, PRM1, PRNP, PROM1, PROM2, PRPF31, PRPF40A, PSEN1, PSG9, PSMA3, PSMB10, PSMB4, PSMB8, PSMC4, PSMC6, PSMD10, PSMD14, PSMD2, PTEN, PTGER2, PTGIS, PTGR1, PTGS2, PTH, PTH1R, PTK2, PTK2B, PTN, PTPN1, PTPN22, PTPRC, PTPRM, PTX3, PYCARD, PYDC1, PYGL, PYHIN1, RAB11A, RAB26, RAB27B, RAB3GAP1, RAB40AL, RAB7B, RAC1, RAC3, RAD54L, RAE1, RAF1, RANBP2, RARRES2, RASA1, RB1, RBBP4, RBM22, RBM24, RBMX2, RBP4, RBPMS, RBPMS2, RCOR3, RDH10, RDH5, RDX, REN, REST, RFNG, RGCC, RGN, RGS16, RGS4, RHO, RHOA, RHOD, RHOJ, RIF1, RIMBP3C, RIPK2, RIPOR2, RNF13, RNF139, RNF148, RNF175, RNF20, RNF207, RNF214, RNPEPL1, RORC, RPE65, RPH3A, RPL27A, RPL38, RPL39L, RPL4, RPP14, RPS13, RPS15A, RPS19, RPS27A, RPS3, RPS4X, RPS4Y2, RPS6, RPS6KB1, RRBP1, RRM2B, RRP8, RSPO3, RTRAF, RTTN, RUFY3, RUNDC1, RUNX2, RXFP1, RYR1, S100A13, S100A8, S100A9, SAA1, SAMD8, SAPCD2, SAV1, SBDS, SC5D, SCAF4, SCN1A, SCN4A, SCNN1B, SCNN1D, SCO2, SCUBE1, SDC1, SDC3, SEC13, SEH1L, SELENOS, SEMA3G, SENP8, SEPTIN4, SERP2, SERPINA1, SERPINA10, SERPINA3, SERPINF2, SETD1B, SF3B4, SFN, SFPQ, SFRP1, SFRP2, SGK3, SGSM3, SH3BP1, SH3YL1, SHB, SHH, SHMT2, SHPK, SHTN1, SIGLEC5, SIRPA, SIRT1, SIT1, SIX1, SIX5, SKA2, SLAMF1, SLC12A1, SLC12A2, SLC12A5, SLC12A6, SLC13A5, SLC16A2, SLC17A5, SLC1A1, SLC1A7, SLC22A2, SLC24A1, SLC25A23, SLC25A25, SLC25A29, SLC25A6, SLC26A2, SLC26A5, SLC26A9, SLC29A3, SLC2A8, SLC30A2, SLC30A4, SLC31A2, SLC35G1, SLC36A1, SLC38A2, SLC39A14, SLC40A1, SLC43A2, SLC45A3, SLC4A11, SLC4A3, SLC4A4, SLC5A2, SLC5A7, SLC5A8, SLC6A14, SLC7A5, SLC7A8, SLC8A1, SLC8B1, SLC9A7, SLC9A8, SLC9B1, SLCO1B3, SLCO3A1, SLIT2, SMAD4, SMAD5, SMARCA4, SMARCC1, SMARCC2, SMC5, SMCHD1, SMPD1, SMPD3, SNRPD1, SNX5, SORBS2, SORCS2, SORL1, SOX30, SOX4, SOX7, SOX8, SOX9, SPAG1, SPAM1, SPDYA, SPEN, SPHK2, SPIN2B, SPINK13, SPTAN1, SPTB, SPTBN2, SRC, SRCAP, SREBF2, SRF, SRGAP2, SS18, SSH1, SSH3, STAC, STAG2, STARD3NL, STIM2, STING1, STK11, STMN1, STRBP, STX3, STX4, STX8, STXBP1, STXBP2, SUPT6H, SUZ12, SWAP70, SWI5, SYF2, SYNPR, SYT17, SYT9, TACR1, TAF10, TAF11L2, TAFA5, TARBP2, TBC1D17, TBC1D24, TBC1D2B, TBC1D30, TBCE, TBX19, TBX21, TBX3, TBX6, TCF21, TEDC2, TEKT3, TERT, TFF3, TFRC, TG, TGFB1, TGFBR2, TGFBR3, THBS1, THG1L, THOC1, TICAM1, TIMELESS, TIMM10B, TIPE3, TKFC, TMC1, TMED10, TMED3, TMEM115, TMEM131L, TMEM38B, TMF1, TMPRSS4, TNF, TNFAIP6, TNFRSF11A, TNFRSF1A, TNFRSF4, TNFSF18, TNNI1, TNR, TNRC6B, TOMM70, TP63, TPR, TPX2, TRAF6, TREM2, TRIAP1, TRIB3, TRIM32, TRIM8, TRIP10, TRMT13, TRPC4, TRPT1, TRPV1, TSC2, TSGA10, TSPAN7, TTBK2, TTC28, TTC36, TTC8, TTLL1, TUB, TUBA3C, TUBA3D, TUBA3E, TUBA4A, TUBA4B, TUBA8, TUBB6, TUT4, TWF1, TWIST2, TXK, TXN2, TYMS, UBASH3B, UBE2D3, UBE2K, UBQLN1, UBR4, UCHL1, UCK2, UCN, UGT1A7, UGT1A9, UGT2A3, UGT2B7, UIMC1, UMOD, UNG, UQCRB, USH2A, USP1, USP13, USP17L24, USP22, USP30, USP44, UTRN, VAMP2, VAPA, VASP, VCAM1, VDAC2, VDR, VEGFB, VEGFC, VHL, VIL1, VNN2, VPREB3, VPS11, VPS13A, VPS29, VPS37D, VPS53, VTN, WAS, WDPCP, WDR4, WDR5, WDR81, WFDC1, WFIKKN2, WNT2, WNT2B, WNT3, WNT4, WNT5A, WNT5B, WNT7A, WNT7B, WT1, WWP1, WWP2, XPO7, XRCC5, YIPF4, YIPF6, YTHDF2, YY1, ZBED1, ZBTB40, ZBTB7A, ZC3H11A, ZC3H12A, ZC3H14, ZC4H2, ZDHHC12, ZDHHC19, ZDHHC22, ZFAND2A, ZFAND6, ZFP36L1, ZFP69, ZIC3, ZMAT2, ZMIZ1, ZNF257, ZNF268, ZNF365, ZNF416, ZNF592, ZNF622, ZNF675, ZNF813
